Paper: PMC4206282
Source: Rummagene, which extracts columns of genes from supplementary tables. Genes are given as human symbols even where the study used another organism, and not in the table's order.

Column: main.nxml--Gene_symbol
Caption: The most up-regulated genes in the infected thalamus (**Table 1**)  Top five up- and down-regulated genes at D75 and at D125CHRNA3HAPLN4METMALRD1MEIS2HPSIM1GRPFOXB2AVPPARP3CLHC1CAMPFZD7PPOXHLA-ACD3EHIST1H1BCCR7IGHV4-61
Genes (19): AVP, CAMP, CCR7, CD3E, CHRNA3, CLHC1, FOXB2, FZD7, GRP, H1-5, HAPLN4, HLA-A, HP, MALRD1, MEIS2, MET, PARP3, PPOX, SIM1

Column: mmc2.xlsx-D125_vs_C-Table_S2_Differentially-expressed_genes_in_the_D125_vs_C_comparison
Genes (228): ABHD1, ACAT2, ACTL7B, ADAMTS4, ADRB2, AFAP1L1, ANGPTL2, ANKRD26, ANXA13, ANXA6, AP3B1, ARHGAP23, ARRDC2, ARSH, ASAH2, ASB11, ASB12, B3GNT9, BAALC, BAG2, BEST1, BLVRA, BPIFB2, C10orf71, CA14, CAMP, CASP6, CCNB1, CCNO, CCNP, CCR7, CCRL2, CCT6B, CD3E, CD6, CD9, CDCP1, CELA2A, CEP128, CEP78, CETN1, CFAP96, CHAD, CHMP3, CHST8, CLEC2D, CLHC1, COL5A3, CRYGB, CSMD2, CTSZ, CYP2B6, CYRIA, DDX59, DGKQ, DKK3, DNAJB13, DRAXIN, DUSP10, EIF3CL, EIF4EBP1, ENTREP2, EPB41, EPHA2, EPOR, ERMAP, F2RL3, FAM167A, FAXDC2, FBXL8, FBXO32, FHL5, FOXN2, FTHL17, FTMT, FZD7, GARIN1B, GBGT1, GCNT4, GIMAP6, GJC3, GPRC5D, GPX7, H1-5, H2BC15, H2BC18, H2BC3, H3C14, HBZ, HLA-A, HNRNPA1, HOXC9, HSH2D, HSPA8, IL27RA, INF2, ISOC1, ITGA8, KLHDC4, KLHL35, KRR1, KYNU, LCK, LIMK1, LIPA, LRRC32, LRRC38, LYPLA2, MAGEA10, MANSC4, MCM9, MEOX2, METTL26, METTL27, MLPH, MOGAT3, MSRB3, MTERF1, MYBPH, MYL10, MYOF, NCS1, NEK2, NFATC2, NLRC3, NRG2, NTF3, OCIAD2, OR10G9, OR10H1, OR1I1, OR2A2, OR2T27, OR4A16, OR51I2, OR52A5, OR52B2, OR56A4, OR5AN1, OR5AP2, OR5AS1, OR7C1, OR7E24, OR8S1, OXCT2, PARM1, PARP3, PCDHB4, PCGF6, PCLAF, PDE8B, PDYN, PEBP4, PGAM1, PKIB, PLCL1, POFUT3, POLR1E, POU5F1, PPOX, PRCD, PRR15L, PRR29, PRRG2, PRSS35, PSKH1, PSTPIP2, PTPN20, REEP1, RGCC, RGR, RNASE1, RNF175, RPA2, RPL10A, RPL7, RPSA, RSPO2, SAMHD1, SERPING1, SET, SFTPC, SGMS2, SH3PXD2A, SHD, SIGLEC1, SKA1, SKAP1, SLAIN1, SLC1A6, SLC26A4, SLC30A2, SLC34A3, SLC35E4, SLC37A1, SLC9A9, SMOC1, SMYD2, SNX22, SOX17, SPIC, SPPL2B, STAMBPL1, STEAP4, STK10, STK31, SULT1C4, TAGLN3, TAS2R41, TEKTL1, TMEM38B, TNFAIP3, TNFRSF9, TP53INP2, TRA, TRADD, UACA, UQCRC2, VMA22, VWF, WDR82, WFIKKN1, WRN, XCL1, ZBTB8A, ZNF185, ZNF19, ZNF347

Column: mmc5.xlsx-medulla_D75_vs_control-Unnamed_3
Genes (454): AACS, ABCC10, ACAP3, ACER3, ACSL3, ACTR6, ADCK5, ADGRB3, ADSS1, AFG3L2, AGMO, AGRN, AIMP1, AKAP8, AKIP1, ALDH1A2, ALDH8A1, ALG10, ANAPC11, ANKRD11, ANKRD13A, ANKRD13B, ANTKMT, ANTXRL, ANXA5, AOX1, APBB1, APOD, ARFGAP1, ARHGAP33, ARHGEF1, ARID1A, ARPP21, ASAH2, ASPN, ATF7IP, ATG3, ATP10D, ATP1A3, ATP5PF, ATP6V0C, ATP6V1C2, ATXN2L, B3GLCT, BAG6, BAZ2A, BCCIP, BCHE, BIN1, BOLA3, BRCA2, BRSK1, BTK, CABLES1, CAMK2N1, CAMTA1, CAMTA2, CAPRIN2, CAT, CC2D1A, CCDC126, CCDC146, CCDC24, CCK, CD36, CD68, CDC42, CDK18, CDK19, CDK5RAP2, CEBPZ, CEMIP, CENATAC, CEP20, CGREF1, CHAF1B, CLEC20A, CNKSR2, CNTN3, CNTNAP2, COL12A1, COL21A1, COL27A1, COLEC11, COLEC12, COP1, CORO7, COXFA4L3, CPEB1, CPEB2, CPNE7, CPSF2, CRPPA, CRYGA, CSMD1, CST7, CTSF, DAAM1, DBI, DCBLD1, DCN, DCTN2, DDX1, DDX17, DDX19A, DERL2, DHRS4, DHRS7B, DNAH11, DNAJB11, DNAJC10, DNASE1, DNHD1, DPYS, DSE, DYNLT5, EDC4, EEF2K, EFNA2, EHMT2, EIF4A2, ELMO2, ERBB3, EWSR1, EXOC3, FANCG, FASN, FASTK, FBN3, FBXO2, FEZ2, FGD3, FGF12, FGFR2, FGL2, FKBP10, FLII, FLT1, FUCA1, GAB1, GCLC, GDF1, GFAP, GGPS1, GIT1, GLIPR2, GLRX3, GMPPA, GMPR2, GNPAT, GPBP1L1, GPR158, GRM8, GSTA4, GSTCD, GUCY2C, H2AX, HADHA, HAUS5, HDAC2, HDAC7, HEBP1, HECW2, HES1, HLA-B, HMGN5, HOGA1, HOOK2, HOOK3, HPN, HSPA12A, HSPA1L, HSPA9, IFT122, IFT81, IQCB1, IRF2BP2, IRF8, ITM2B, IVNS1ABP, KBTBD6, KCNC1, KDM5A, KHSRP, KIAA0930, KIFBP, KLHL17, KRT81, LAT2, LDAF1, LDHD, LENG8, LEPROT, LGALS4, LGI4, LONP1, LPCAT1, LPIN2, LPL, LPP, LRRK2, LY96, LZIC, MAEA, MAG, MAGED4, MAN2B1, MAN2C1, MANEAL, MAPK11, MAPK1IP1L, MAPT, MAZ, MBD2, MBOAT1, MBP, MBTD1, MCF2, MDH1, MED24, MEI1, MESP2, MET, MFAP5, MGAT1, MICAL2, MKRN1, MLLT10, MROH1, MRPL28, MRPS27, MT-CO3, MTA3, MTCL2, MTMR4, NADK, NDRG2, NDUFA13, NDUFA3, NDUFB10, NDUFB5, NDUFB8, NDUFV2, NECAB2, NEFL, NEUROD6, NHLRC2, NKTR, NLGN4X, NLK, NLN, NME9, NOL7, NOS2, NPR2, NR1H3, NRBP2, NRG2, NUDT22, NUMA1, NWD1, OAS1, ODF2, OGDH, OGFR, OLFM1, OMG, OPA1, OSGEP, OSR2, OTOS, P3H1, P3H4, PA2G4, PATJ, PCCA, PCDH1, PCDH10, PCDHB4, PCDHGC5, PCSK1, PDCL3, PDE12, PDHX, PEA15, PEX2, PFAS, PGRMC2, PHB1, PHF10, PHF20, PHF21A, PHIP, PHKA1, PHLDA1, PHLDB1, PIK3CD, PILRA, PIP4K2A, PLA2G4B, PLEKHH1, PLLP, PLP1, PLXDC2, PLXNA1, PMP22, POLR1D, POLR2H, POLR2I, PPP1R21, PPP2R5C, PRADC1, PRDX4, PRELID3B, PRMT2, PSMA6, PSMB3, PTGES3, PTGR3, PTOV1, PURA, PWP1, RAB24, RAB3IP, RABGGTA, RABGGTB, RAPGEF3, RARRES1, RBM26, RBM44, RELB, RFFL, RGCC, RGP1, RGS9, RHOU, RNASE6, RND3, RNF145, RNF8, RNPS1, ROGDI, RPS17, RPSA, RRAD, RRAGA, RRP1, RSPO3, RUMY1, S100A1, S100A10, SAFB2, SCN8A, SCPEP1, SCRIB, SCYL1, SEMA3G, SERBP1, SERPINH1, SETD4, SGTB, SHISA8, SIRT2, SLC12A5, SLC15A2, SLC22A17, SLC26A11, SLC27A5, SLC35A5, SLC41A2, SLC52A2, SMG5, SMNDC1, SMOC1, SMPDL3A, SNAP25, SNAP91, SNRNP48, SNTG2, SPARC, SPICE1, SPINT1, SPOCK2, SPTLC2, STRIP2, SYNGR2, SZT2, TADA3, TAF1B, TAF9B, TCF3, TFIP11, THG1L, THOC7, TM9SF1, TMC7, TMCO4, TMEM130, TMEM154, TMEM63A, TNFRSF8, TNS1, TOMM22, TOMM7, TP73, TRAPPC5, TRIM45, TRIP11, TRPV2, TSPAN7, TTC39A, TUBGCP2, TXNL1, U2SURP, UBAP2L, UBXN4, UFSP2, UNC5B, USP40, USP6NL, VAMP4, VCPKMT, VEGFB, VGF, VILL, VLDLR, VPS4A, VTI1B, VWF, WASHC1, WDR20, WDR35, WDSUB1, WFIKKN1, XPO4, XRCC5, YRDC, ZBTB7A, ZCCHC17, ZFTRAF1, ZHX3, ZIC1, ZNF135, ZNF143, ZNF226, ZNF23, ZNF281, ZNF326, ZNF347, ZNF385D, ZNF574, ZNF782, ZSWIM2, ZSWIM8

Column: mmc5.xlsx-medulla_D125_vs_control-Unnamed_3
Genes (450): ACE2, ACP7, ACSF2, ACSL3, ACTA2, ACTR3B, ACVR1, ADCY2, AEBP1, AIF1, AK8, AKAP4, AKT3, AMELX, ANKEF1, ANKRA2, ANO5, ANP32A, ANXA10, AP1AR, APOBR, APPL2, ARHGAP9, ASB7, ATF6, ATP1B2, ATP5F1B, ATP6AP1, ATP6V0C, ATXN10, AUH, AURKB, B3GAT1, B3GAT2, B3GAT3, BCL2L15, BCL9L, BMP4, BST1, BTF3L4, C1QTNF7, C6, CACNA1B, CACNA2D3, CACYBP, CALY, CAMTA1, CAND2, CAPZA2, CCDC126, CCDC80, CCDC88A, CCL27, CCNA2, CCSER1, CD200, CD274, CD320, CD52, CD9, CDH1, CDH8, CDHR5, CDYL2, CEMIP, CEP350, CFAP57, CH25H, CHAMP1, CHD1, CHD8, CHMP6, CLTB, CLU, CMTM5, COG3, COL19A1, COL1A2, COL28A1, COL3A1, COMMD1, CP, CPXM2, CSNK1G2, CTCF, CTNNB1, CTNND1, CTSD, DBN1, DCAF10, DCAF4, DCN, DCTN3, DDX19B, DDX4, DEPDC7, DHRS3, DHX15, DHX40, DIPK1A, DLC1, DNAH9, DNAJA3, DNAJC12, DNAJC25, DNAJC6, DNASE1, DOCK3, DSCC1, DYNLT2B, E4F1, EEF1AKMT2, EGFL8, EGFLAM, EIF2S2, ELMO2, EMD, EML6, EP300, EPHA3, EPHB1, EPS8L3, ETFDH, EZH2, FAM161A, FAM185A, FANCC, FANCM, FAT1, FBXL20, FBXO3, FDFT1, FIS1, FN1, FOS, FOXF2, FOXL1, FRMD4B, FXYD6, FZD10, GABRA5, GABRB1, GALNT17, GALNT18, GATA5, GEM, GEMIN6, GLT1D1, GLYR1, GMIP, GNPAT, GOT1, GPATCH1, GRHPR, GRIA4, GRM8, GTPBP2, GTPBP3, GUCY2D, H6PD, HAP1, HAPLN3, HAUS8, HCN2, HDAC2, HDHD2, HEBP1, HEXB, HLA-A, HMGCR, HNF1B, HOXA3, HOXB7, HPGD, HSPA12A, HSPA12B, HTR2B, IDE, IDH1, IGSF11, IGSF9, IKZF5, IL17RB, IL1RAP, ILF2, ILK, INPP1, INPP4A, IRF4, IRX1, ISLR, ITIH4, ITIH5, JMJD6, JUNB, KANK4, KAT5, KBTBD6, KCP, KDM1A, KIF1A, KIFBP, KLHL18, KLHL24, KMT2A, KRCC1, KRTCAP3, LACTB, LAMB1, LAP3, LEPROT, LGALS3, LGI4, LIN7C, LRFN3, LRP1, LRRC61, LZIC, MAGEH1, MAP3K3, MAP3K4, MAP4, MARCHF3, MCCC1, MCF2, MEGF6, MGAT1, MGP, MICAL2, MLLT6, MOBP, MORN5, MPZ, MPZL2, MRPL48, MRPL52, MRPS18B, MSMO1, MTA3, MTX2, MYO9A, NAF1, NAGPA, NCAM2, NDN, NDUFA2, NEDD4L, NEK10, NELL1, NENF, NFKBID, NID2, NIN, NME2, NMT1, NNT, NOD1, NOP2, NOS2, NR4A1, NRG1, NRM, NTRK2, NUAK1, NUDT13, NUP98, OGN, OLFM1, OLFML3, OPA1, OSBPL1A, OTOG, OTOS, OVOL1, P2RX4, P2RY14, PARP10, PARP3, PARP8, PCDH18, PCDHB4, PCLO, PCOLCE, PDE8B, PEX12, PEX2, PHGDH, PI4K2A, PITPNM3, PLBD1, PLBD2, PLCG1, PMEPA1, POGK, PPDPF, PPIC, PPP4R4, PPP6C, PRDM5, PRKCE, PRKCG, PRKCH, PROS1, PRX, PSAP, PSAT1, PTCRA, PTGES3, PUS1, PUS3, PYCR1, PYGL, QTGAL, RAB28, RAB2B, RABEPK, RALGDS, RALYL, RAP2C, RARRES1, RARRES2, RB1, RBBP5, RBFOX2, RET, REXO1, RGCC, RGS2, RHEB, RHO, RHOC, RING1, RNF207, RNF215, RPAIN, RPL11, RPL14, RPLP0, RPS6, RRP9, RSF1, RSPH1, RTF1, RUMY1, RXRB, S100A2, SBK1, SCG5, SCN1A, SCRT1, SDR42E2, SECISBP2, SELENOF, SERPINF1, SFR1, SFXN5, SH3PXD2A, SHOC2, SIAH1, SIDT1, SIVA1, SLC12A5, SLC16A6, SLC25A43, SLC25A6, SLC26A8, SLC30A10, SLC30A5, SLC37A3, SLC38A10, SLC4A5, SLC61A1, SLC67A2, SLC7A8, SMOC1, SP110, SPART, SPATA20, SPICE1, SPRY1, SPRYD7, SRD5A2, SRSF7, ST13, STAT4, STAT5B, STRA6, STRIP2, SULT1C2, SULT1C4, SV2C, SYN2, SYNE2, SYNGAP1, TACC2, TAX1BP3, TCAF2, TCTN3, TEX14, TGM2, THBS2, THBS3, TIMM8B, TLN1, TMEM130, TMEM138, TMEM64, TMLHE, TNPO1, TP53BP1, TRAF6, TRAPPC4, TRAPPC5, TRIM45, TRPM4, TRUB1, TSEN2, TSEN34, TSN, TSSC4, TTPAL, TUBE1, TXNL1, UBA3, UBA5, UBAP2L, UBE2U, USP27X, USP32, USP34, USP53, UTP25, UVRAG, VEGFB, WDFY1, WDR49, WDR74, WDR83, WNT10A, ZC2HC1C, ZCCHC8, ZNF182, ZNF23, ZNF280D, ZNF347, ZNF385D, ZNF569, ZNF574, ZNF639, ZRSR2

Column: mmc1.xlsx-D75_vs_C-Unnamed_1
Genes (312): A2ML1, ABCC1, ABHD1, ABHD3, ABI3BP, ACBD7, ACCS, ACSBG2, ACSM1, ACTA1, ACTR3B, ACVR1C, ADCY2, ADGRD2, ADIPOQ, ADPRHL1, AGTR1, AHNAK, AK4, ALDH1A3, AMZ2, ANKRD26, ANKS4B, ANKS6, ANXA1, APBA3, ARHGAP10, ARMH1, ARPC4, ASAH2, ASIC2, ASMT, ATOH8, ATOX1, ATP2B4, ATP5F1A, ATP6V0D2, ATXN7L3, AVP, BAP1, BCAT1, BLNK, BMP6, BTBD9, BTG2, C4A, CA2, CABP7, CCDC157, CCNA2, CCNJL, CD99, CDC14A, CDC14B, CDCP2, CEP89, CFAP70, CFAP95, CHEK2, CHGA, CHRM4, CHRNA3, CHRNA6, CHST8, CLEC1A, CLIC1, CLIC6, CLRN1, CMYA5, CNTN6, COA7, CPLX2, CPNE2, CRB1, CRKL, CRYM, CSRP2, CXCR4, CYBB, DERL3, DUSP9, DYNLT1, DZIP1L, EFCAB7, ELF4, ELK1, ELOVL3, ENPEP, EPHB6, ETV2, ETV4, EVC2, EXTL3, EZR, F2R, FAM124A, FAM184B, FAM3C, FCGR2C, FCHSD1, FGD3, FGF22, FHAD1, FKBP3, FOXB2, FOXJ2, FRZB, GALNTL6, GAMT, GASK1A, GBP6, GCLC, GCNT2, GCNT4, GEM, GIPC2, GJB6, GLRX2, GMIP, GPAM, GPBP1L1, GPER1, GPR161, GRIA4, GRIN2C, GRK5, GRM1, GRP, GULP1, H3-3A, HAPLN4, HAS1, HCN2, HEPACAM2, HIGD1B, HKDC1, HNRNPA1, HOXA5, HP, HS3ST2, HS3ST4, HSD17B6, HSPA6, HSPBAP1, ID3, IGFBP2, IL1RAPL1, IMMP2L, INSYN1, IQSEC3, ISL1, ITGB2, ITGB4, KCNA7, KCNAB2, KCNAB3, KCTD8, KIF4A, KIF5A, KLF8, KLHDC8A, KLHL14, KRTAP9-7, LANCL3, LENG1, LENG9, LGALS2, LRIG3, LRP12, LRTM2, MAML3, MAP2K6, MAPK6, MASP1, MCAM, MEDAG, MEIS2, MET, MGAT3, MINAR1, MKRN1, MLPH, MMP15, MOV10, MPDU1, MSH4, MYADM, MYBPH, MYL4, NCS1, NDUFS6, NFATC2, NMB, NPBWR1, NR4A1, NTS, NXPE4, OR11H12, OR13A1, OR2Z1, OR3A2, OR4A15, OR51I2, OR52A1, OR5L2, OR5W2, OR7E24, OR8B3, OR8K3, ORC5, OTOGL, OTOS, PAPSS2, PARD3B, PDE11A, PDLIM4, PI15, PIK3R4, PIM2, PIP5K1B, PLAC9, PLCD3, PLD2, PLIN5, PPM1N, PPP1R1B, PRCP, PRKCQ, PRKX, PRRG2, PWP2, PXDN, RAB27A, RAB37, RAPGEF4, RASGEF1C, RBBP8, RBPJL, REM2, RFX4, RGS3, RHOBTB2, RORC, RPL7L1, RPS15A, RSPH10B, RSPH3, S100A11, S1PR3, SAA4, SAMD12, SAMD9, SBK1, SCN1A, SEMA3F, SERPINB9, SFI1, SFN, SFRP1, SFRP2, SH2D6, SH3YL1, SIDT1, SIM1, SLC16A2, SLC16A9, SLC2A3, SLC38A11, SLC60A1, SLCO5A1, SNX7, SPATA31A7, SPATA6L, SPIRE2, STEAP2, STX1B, SULT2A1, TAFA2, TAGLN, TAS2R3, TEAD1, TENT5A, TGIF1, TINAGL1, TMC5, TMCC2, TMEM164, TMEM229B, TMEM35B, TOM1L1, TPM2, TRHR, TSPAN19, TTC28, TTC39A, TTC7A, TTK, UBLCP1, UBP1, UMOD, UPK1A, VASH2, VSTM4, WDR49, WDR82, ZAR1L, ZBTB8B, ZC2HC1C, ZDHHC12, ZMYND12, ZNF384, ZNF585A

Column: mmc3.xlsx-D75_2_FC_p_0_05-Unnamed_2
Genes (249): AADAC, ABHD12B, ADCY1, ADCY10, AHNAK2, AK7, AK9, ANGPTL7, ANKRD26, ANKRD34C, ARHGAP44, ARHGEF4, ARMC3, BHLHE22, BNIPL, BRS3, C10orf105, C1QTNF5, C1QTNF6, C22orf23, C6orf118, CA7, CACNA2D3, CALB1, CAPN6, CAPSL, CARTPT, CBLN2, CCDC39, CCDC60, CCKAR, CDH12, CDH9, CDHR1, CERKL, CFAP107, CFAP141, CFAP251, CFAP300, CFAP45, CFAP54, CFAP61, CFTR, CHRDL1, CHRM2, CHRNA2, CHRNA4, CHRNA5, CIBAR2, CLEC1A, CLEC5A, CLIC6, CLXN, CPNE4, CPXM1, CRHR1, CYP24A1, DAO, DAW1, DCDC1, DIRAS2, DNAH11, DNAH2, DNAH9, DNAI3, DNAI4, DNAJB13, DRC1, DRC12, DRC2, DRD5, DTHD1, DUSP4, EBF3, ENPP3, ENTPD3, EPHX4, ESRRG, FAM216B, FBXL13, FEZF1, FEZF2, FLACC1, FOS, FOXG1, FRMD3, GABRD, GABRR1, GABRR2, GADL1, GLIS3, GMNC, GNA14, GNB3, GRIN2A, HPGD, HRH3, HS3ST3B1, HSPB3, HYDIN, IL1RAPL2, ITGA2, ITGBL1, KAZN, KCNA2, KCNC1, KCNC2, KCNF1, KCNH5, KCNJ13, KCNMB4, KCNS2, KCNV1, KCTD4, KITLG, LGALS3, LGI2, LIAT1, LMO1, LRRC46, LRRC9, LRRIQ1, LSM11, LYPD6B, MAK, MAP3K19, MAPK15, MCTP2, MFRP, MIMS2, MLIP, MMP19, MYBPC1, MYL2, MYOM1, MYPN, NEFH, NEFM, NEK5, NEXN, NKX6-2, NME9, NR4A3, NRN1, NTNG1, ODAD4, OLFM3, OR11G2, OR2B2, OR2J2, OR6C1, OTX2, OXT, P2RX5, PCP4, PCSK1, PGF, PHOSPHO1, PI16, PITX3, PLEK2, PMCH, PMP2, PPIL6, PPM1L, PPP1R36, PRKCG, PRKCH, PRMT8, PROM1, PSD4, PTPN3, PVALB, PYGM, RDH12, RGS16, RGS22, RGS7BP, RGS8, RIBC1, RIBC2, RIMKLA, RORA, RPE65, RPL12, RPL17, RPRM, RPS2, RSPH4A, RTL9, RXRG, S100A5, SAXO4, SCN1B, SCN4B, SDC2, SEL1L3, SEMA3E, SERPINI2, SH3BGRL2, SHISAL1, SHOX2, SIX6, SLC4A5, SLCO1B3, SLCO1C1, SLITRK6, SMAD9, SNCB, SNCG, SPAG17, SPATA17, SPATA18, SPEF2, SPTSSB, STAC, SV2B, TEKT1, TEX9, TGIF1, TLR10, TMEM212, TMEM232, TMEM37, TNFRSF10B, TRH, TRHDE, TSHZ2, TSPAN2, TTC12, TTC21A, TUBA1A, TUBA8, TXLNB, UBE2C, UBE2U, VAX1, VIP, VN1R4, VWA3A, WDR38, WIF1, XPNPEP2, ZBBX, ZFP36, ZMAT4, ZNF385D, ZNF474, ZNF568

Column: mmc3.xlsx-D125_2_FC_p_0_05-Unnamed_2
Genes (142): AFMID, AHSG, AICDA, AVPR1A, BTLA, CA5A, CAVIN2, CBLN2, CCL17, CCL19, CCL21, CCL22, CD2, CD247, CD27, CD28, CD3D, CD3G, CD4, CD40LG, CD52, CD79A, CD79B, CELA1, CHRNA2, CHRNA3, CPNE4, CR2, CRH, CXCL13, CXCR5, DOCK5, DYDC2, E2F7, ENPP6, ENTPD3, EPPK1, FCMR, FOXG1, GABRA5, GAPT, GIMAP1-GIMAP5, GIMAP4, GPR174, GPR18, GPR183, GPR50, GRIN2A, H2AC11, H2AC12, H2AC13, H2AC16, H3C15, HAP1, HLA-DQA1, HPGDS, HPSE, HRH3, ICOS, IGL, IKZF3, IL2RB, IL2RG, IL7R, IP6K3, ITGA4, ITK, JCHAIN, KCNA4, KCNG4, KCNH5, KCNIP3, KCNJ13, KCNJ3, KCNMB4, KCNS2, KCNV1, KLHL4, KLK6, KLK7, LAMP3, LAT, LCP1, LGALS9, LSM11, LYZ, MGAT4C, MKI67, MS4A1, MYBPC1, MYPN, NCMAP, NPVF, NTNG1, OLFM3, OXT, P2RY10, PAQR9, PLA2G2A, PLA2G2D, PLAC8, PLBD1, POSTN, POU2AF1, PPP1R14D, PPP1R17, PRKCG, PTPN20, PTPN3, PVALB, QRFPR, RAC2, RAN, RGS13, RHOH, RPL12, SDR16C5, SEPTIN1, SH2D1A, SH3BGRL2, SHROOM3, SIT1, SLAMF6, SLC11A1, SLC17A6, SLC27A6, SPTSSB, STAB2, STAT4, SV2B, TARP, TCF7, TESPA1, THEMIS, TMC6, TRB, TSHZ2, UBD, UTS2, VCAM1, VEPH1, WDR72
